Gene lists read by software from the paper's tables and supplementary files (Rummagene). Names were converted to human gene symbols, whatever the organism studied; row order is not kept.

Genes (38): ALOX15B, AURKA, BMI1, CAVIN1, CBX7, CDK4, CENPA, CSNK2A1, DLX2, ENDOG, EZH2, GAPDH, HDAC1, HSPA5, IGFBP6, IRF5, KDM4A, LGALS3, MAP2K1, MAP3K7, MCL1, NDRG1, NOX4, PAK4, PEBP1, PKM, PPM1D, RBX1, SENP2, SIRT1, SMARCB1, SPIN1, STAT5B, TBX2, TMSB4X, TRIM28, USP1, WWP1
Column: jgo-15-06-2413-supplementary.pdf-1-ACLY

Genes (39): AR, AXL, BRAF, CBX8, CDKN1A, CEBPB, CXCL1, DHX9, EPHA3, FBXO31, GKN1, HEPACAM, HSPB2, IGFBP5, IRF7, KDM5B, LIMA1, MAP2K3, MAPK12, MDH1, MXD4, NEK1, NR2E1, PBRM1, PEX19, PML, PRMT6, PTTG1, RNASEL, SENP7, SIRT6, SMURF2, SOX5, STK32C, TERF2, TNFSF13, TRPM8, VEGFA, YAP1
Column: jgo-15-06-2413-supplementary.pdf-1-AAK1

Genes (39): ARPC1B, BAG3, BRD7, CCND1, CDKN1C, CHEK1, CIP2A, DDB2, DPY30, ERRFI1, FOXM1, GATA4, HJURP, ID1, IL1A, ITPK1, LIMK1, MAP2K2, MAPKAPK5, MCRS1, MVK, NEK4, NTN4, PCGF2, PIAS4, PNPT1, PRKCH, PSMD14, RPS6KA6, SERPINE1, SIX1, SNAI1, SP1, STK40, TERT, TNFSF15, TXN, WNT16, YPEL3
Column: jgo-15-06-2413-supplementary.pdf-1-ABI3

Genes (38): ASF1A, BHLHE40, BRCA1, CCN1, CDK1, CDKN1B, CKB, CXCL8, DUSP3, ETS1, FOS, GNG11, HIVEP1, ID4, ITGB4, KL, MAGEA2, MAP2K6, MECP2, MYC, NEK6, NUAK1, PDCD10, PIK3R5, PMVK, PRKCD, RAD21, RSL1D1, SFN, SLC13A3, SOCS1, SPOP, SUPT5H, TFAP4, TOP1, TXNIP, WNT2, ZFP36
Column: jgo-15-06-2413-supplementary.pdf-1-ADCK5

Genes (39): ASPH, BCL6, BTG3, CDK18, CDKN2A, CPEB1, DEK, DUSP16, ETS2, FOXO3, GLB1, HK3, IGFBP1, ING1, ITPKB, KSR2, MAGOH, MAP3K6, MAPK14, MOB3A, MYLK, NFE2L2, OTX2, PDIK1L, PIK3C2A, POT1, PROX1, RAF1, RUNX1, SIK1, SLC16A7, SOD1, SRC, SYK, TFDP1, TP63, UBTD1, WRN, ZMAT3
Column: jgo-15-06-2413-supplementary.pdf-1-AKR1B1

Genes (39): ATF7IP, BLK, CDK2AP1, CDKN2AIP, CSNK1A1, DGCR8, E2F1, EWSR1, FXR1, GRK6, HMGB1, IFNG, ING2, ITSN2, LATS1, MAD2L1, MAP2K7, MAST1, MMP9, NADK, NINJ1, P3H1, PDZD2, PIM1, POU5F1, PRPF19, RB1, RUVBL2, SELENOH, SGK1, SMARCA4, SORBS2, SREBF1, TACC3, TGFB1I1, TPR, TYK2, WT1, ZNF148
Column: jgo-15-06-2413-supplementary.pdf-1-AGT

Genes (37): ATM, BLVRA, CAV1, CDK6, CDKN2B, CTNNAL1, DHCR24, EHF, FASTK, G6PD, HDAC4, HRAS, IGFBP3, IRF3, KCNJ12, LEO1, MAGOHB, MAP4K1, MATK, MORC3, NANOG, NOTCH3, PATZ1, PDPK1, PLA2R1, PPM1B, PSMB5, RBP2, SENP1, SIN3B, SMG1, SOX2, SRSF1, TLR3, TP53, VENTX, XAF1
Column: jgo-15-06-2413-supplementary.pdf-1-AKT1

Genes (35): AR, BAG3, CAV1, CBX7, CDKN1A, CKB, CPEB1, FOS, GKN1, HEPACAM, HSPB2, ID1, ID4, IGFBP6, ITPKB, KL, LIMK1, MYLK, P3H1, PDZD2, PIM1, PNPT1, PTTG1, RBP2, RPS6KA6, SGK1, SLC16A7, SORBS2, SOX5, STK32C, TFAP4, TGFB1I1, TNFSF15, TXNIP, ZFP36
Column: jgo-15-06-2413-supplementary.pdf-2-Gene

Genes (29): AGT, AURKA, BRCA1, CDK1, CDK6, CDKN2A, CENPA, CHEK1, CXCL1, E2F1, EZH2, FOXM1, HJURP, HK3, IFNG, IGFBP1, IGFBP3, MAD2L1, MMP9, NOX4, POU5F1, RUNX1, SERPINE1, SIX1, TACC3, TERT, TRPM8, WNT2, WT1
Column: jgo-15-06-2413-supplementary.pdf-3-Gene

Paper: PMC11732332
